Paper: PMC8750120
Gene lists read by software from the paper's tables and supplementary files (Rummagene). Names were converted to human gene symbols, whatever the organism studied; row order is not kept.

Column: cells-11-00124.nxml--Antibody
Caption: normal goat serum in 0.05% Tween20 in PBS. Sections were incubated with primary antibodies (**Table 4**)  Antibodies used in the organoid immunohistochemistry. Antibodies produced by Abcam (Cambridge, UK), WAKO (Fujifilm Wako Chemicals USA, Richmond, VA, USA), Cell Signaling Technology (Danvers, MA, USA) and Thermo Fisher ScientificIBA1PolyclonalGT10312PU.1CD41TBR2DCXSATB2TUJ1PSD95SYP
Genes (8): AIF1, DCX, DLG4, EOMES, ITGA2B, SATB2, SPI1, SYP
